Paper: PMC10825154
Source: Rummagene, which extracts columns of genes from supplementary tables. Genes are given as human symbols even where the study used another organism, and not in the table's order.

Column: 41598_2024_52855_MOESM2_ESM.xlsx-rMATS-Unnamed_3
Genes (1999): AACS AASS AATF ABCA6 ABCA9 ABCB7 ABCC10 ABCC3 ABCC9 ABCD4 ABHD11 ABHD17A ABHD18 ABHD4 ABHD5 ABI1 ABI2 ABI3BP ABLIM1 ABLIM3 ACAA1 ACAA2 ACACA ACAD8 ACADL ACADVL ACAP2 ACAT1 ACBD4 ACD ACER3 ACIN1 ACLY ACP1 ACSF2 ACSL1 ACSM3 ACSM5 ACSS2 ACTN1 ACVRL1 ADAM12 ADAM15 ADAM32 ADAMTS10 ADAP2 ADAR ADARB1 ADD1 ADD3 ADGRE5 ADGRL1 ADH5 ADI1 ADIRF ADISSP ADM AGA AGAP1 AGFG2 AGO1 AGPS AHCYL1 AHSA1 AIF1L AIG1 AJUBA AK6 AKR1A1 AKR1E2 AKT1S1 ALAD ALAS1 ALAS2 ALDH1A1 ALDH2 ALDH3B2 ALDH4A1 ALDOA ALG5 ALKBH3 ALKBH6 ALKBH7 ALOX5AP ALS2CL AMN1 AMOTL1 ANAPC1 ANAPC10 ANAPC16 ANGEL2 ANGPTL4 ANK2 ANK3 ANKEF1 ANKFY1 ANKRD10 ANKRD27 ANKRD39 ANKRD46 ANKRD6 ANKS3 ANKZF1 ANO1 ANPEP ANTKMT ANXA2 ANXA6 AOAH AOX1 AP1B1 AP1G1 AP1S2 AP2B1 AP2S1 AP5M1 APAF1 APBA1 APBA3 APBB1 APBB3 APEH APLP2 APMAP APP APPL1 ARB2A ARFGAP1 ARFGAP2 ARFGEF1 ARFGEF2 ARFIP1 ARFIP2 ARFRP1 ARHGAP1 ARHGAP10 ARHGAP12 ARHGAP17 ARHGAP22 ARHGAP23 ARHGAP27 ARHGEF1 ARHGEF10L ARHGEF11 ARHGEF12 ARHGEF6 ARID4B ARID5A ARL1 ARL3 ARL5A ARMC2 ARNT ARRDC1 ARRDC2 ARRDC5 ARSB ARSG ARSK AS3MT ASB3 ASDURF ASGR2 ASPH ASPSCR1 ASTE1 ATAD3A ATAT1 ATE1 ATF2 ATF6 ATF7IP ATG13 ATG16L2 ATG4C ATG4D ATG7 ATL1 ATP11B ATP11C ATP13A3 ATP2B1 ATP2C1 ATP5MC2 ATP5MC3 ATP5PD ATP5PO ATP6V0A1 ATP6V0E1 ATP6V1H ATP8B3 ATP8B4 ATP9A ATP9B ATPAF2 ATXN2 ATXN7L1 AUH AXIN1 AZI2 B3GAT3 B4GALT4 BAG1 BAG6 BAZ2B BBS9 BBX BCAP31 BCAS3 BCAT2 BCL6B BCL7C BCR BDH2 BIN1 BLTP1 BLTP2 BMPER BMX BPGM BRCC3 BRD10 BRD8 BRMS1 BRSK2 BTC BTF3L4 BTNL9 BZW1 C12orf57 C1orf54 C2CD5 C2orf76 C4orf33 C6orf89 CA11 CACFD1 CACNA1C CACNB1 CACNB3 CADM1 CADM3 CALCOCO1 CALD1 CALML4 CALU CAMK2D CAMK2G CAMKK2 CAMSAP2 CAMTA2 CARD19 CARMIL1 CASK CASP8 CASP9 CAST CASTOR1 CCDC107 CCDC142 CCDC152 CCDC154 CCDC17 CCDC18 CCDC197 CCDC28A CCDC28B CCDC85A CCDC88A CCDC9 CCL14 CCL24 CCNDBP1 CCNK CCNL1 CCSER2 CD151 CD164 CD302 CD36 CD47 CD59 CD63 CD68 CD86 CDAN1 CDC123 CDC14B CDC37 CDC42BPB CDCA7L CDH23 CDHR5 CDIP1 CDK10 CDK18 CDK2 CDK20 CDK4 CDK8 CDK9 CDON CEBPZ CELA1 CELF2 CELF4 CEP112 CEP170 CEP250 CEP43 CEP63 CEP78 CEP89 CEPT1 CERT1 CFAP100 CFAP251 CFAP276 CFAP36 CFAP45 CFAP70 CHAC2 CHCHD10 CHCHD3 CHCHD5 CHD2 CHD3 CHEK2 CHFR CHIC1 CHID1 CHL1 CHMP2A CHMP6 CHN1 CHRDL1 CHRNE CHURC1 CIAO3 CIART CIB2 CIDEA CIDEC CIITA CIRBP CKAP5 CLASP2 CLBA1 CLCN3 CLDND2 CLIC2 CLINT1 CLIP1 CLK1 CLK2 CLK3 CLPB CLPX CLTA CLTB CLTC CLXN CMC1 CMC2 CMSS1 CMTM6 CNIH4 CNOT2 CNOT4 CNOT7 CNPY3 COA1 COG7 COL15A1 COL16A1 COL18A1 COL4A1 COL5A1 COL5A3 COL6A2 COL6A3 COMMD2 COMMD7 COMMD9 COP1 COPS3 COPS4 COPS6 COQ10B COQ3 CORO1B CORO6 COX15 COX20 COX4I1 COX6B1 COXFA4L2 CPEB2 CPNE9 CPPED1 CPXM2 CRBN CREM CRIM1 CRLS1 CROT CRTC2 CRYL1 CSDE1 CSF1 CSGALNACT2 CSK CSNK1D CSNK1G1 CSNK2A2 CSNK2B CSRP1 CSTF3 CTNNBL1 CTSH CTTN CUEDC2 CUTA CWF19L1 CXADR CXorf38 CYFIP1 CYP2F1 CYP2R1 CYP4V2 CYP51A1 CYSTM1 CZIB DAB2 DAB2IP DACH1 DAP3 DAZAP1 DBNDD2 DBNL DBR1 DCAF17 DCAF6 DCAF8 DCLK2 DCP2 DCTN2 DCUN1D5 DDC DDHD1 DDHD2 DDX24 DDX42 DDX47 DDX50 DDX51 DDX55 DECR1 DEDD2 DELE1 DENND10 DENND1A DENND1B DENND1C DENND4A DENND5B DENND6B DEPTOR DESI2 DGAT2 DGKH DHDDS DHRS7 DHTKD1 DHX33 DIAPH2 DIP2C DKKL1 DLG1 DLG2 DLG4 DMAC2 DMTF1 DMTN DMWD DMXL2 DNAAF5 DNAAF9 DNAI7 DNAJA3 DNAJA4 DNAJB2 DNAJB5 DNAJC10 DNAJC4 DNM1 DNM1L DNM2 DNM3 DOCK11 DOCK5 DOCK6 DOCK7 DOHH DPCD DPEP1 DPH1 DPM1 DPY19L1 DRAM1 DRAP1 DSN1 DST DTL DTNA DTNBP1 DUS3L DUSP11 DUSP15 DYNC1I1 DYNC1I2 DYNC2H1 DYRK1B DYSF DZANK1 DZIP3 E2F5 EBF3 ECE1 ECI1 ECM1 EDIL3 EED EEF1D EEFSEC EFEMP1 EGFL7 EGFR EGLN2 EHBP1 EHMT1 EHMT2 EIF2AK4 EIF2B4 EIF2D EIF3A EIF3E EIF4ENIF1 EIF4G1 EIF4G2 EIF4G3 EIF4H EIF6 EIPR1 ELAC1 ELL2 ELN ELP2 ELP5 EMCN EMID1 EML3 EMSY ENDOV ENKD1 ENOPH1 ENOSF1 ENOX1 ENPP2 EPB41 EPB41L1 EPB41L3 EPB41L4A EPHX1 EPHX2 EPRS1 EPS15L1 ERBB2 ERBIN ERC1 ERCC3 ERCC8 ERGIC2 ERI1 ERI3 ERO1A ERP29 ERP44 ETAA1 ETHE1 EVI5L EVL EXOC1 EXOC7 EXOSC10 EXOSC3 EXOSC8 EXT2 EZH2 F3 F8 FAABTP FADS3 FAH FAM13B FAM149B1 FAM161A FAM162A FAM168B FAM184A FAM204A FAM20A FAM234A FAM3C FANCL FARSB FASN FASTK FASTKD4 FBLN1 FBP1 FBXL4 FBXL6 FBXO24 FBXO25 FBXO32 FBXO36 FBXO38 FBXW4 FBXW7 FDXR FERMT1 FERMT2 FEZ2 FGD3 FGFR1 FGFR2 FGFR3 FGL1 FHIP2B FHL1 FKBP4 FKBP7 FLI1 FLNA FLNB FLOT1 FLOT2 FN1 FNBP1 FNTA FOXN3 FOXP1 FSAF1 FSD1L FTH1 FUBP1 FUNDC2 FUOM FUS FXR1 FXYD6 FYB1 FYN FYRD1 G6PD GAB1 GALE GALK2 GALNT16 GALT GANAB GAS7 GATD3 GDPD3 GFUS GGCX GGNBP2 GINM1 GIPR GKAP1 GLB1L GLRX2 GLRX3 GMFG GMPPB GMPS GNB1 GNG2 GNG5 GOLGA5 GOLGB1 GOLIM4 GOLM1 GPAA1 GPAT3 GPATCH2L GPATCH8 GPBP1L1 GPCPD1 GPD1 GPR108 GPR161 GPR176 GPR180 GPX4 GPX8 GRB10 GRB14 GRB2 GRHL1 GRIN1 GRIPAP1 GRK4 GSN GSTM5 GTF2H3 GTF2I GTF3C2 GTF3C5 GTPBP10 GUF1 GUK1 GULP1 GYG1 HAAO HACD2 HACL1 HAGH HARS2 HAUS1 HAUS3 HAUS7 HDAC10 HDAC6 HDAC7 HDDC3 HDLBP HEBP2 HECTD2 HELZ HEMK2 HEPH HERC2 HERC4 HERPUD2 HEXD HFE HGSNAT HIBCH HID1 HIF1A HIF3A HIKESHI HK3 HM13 HMCN2 HMGCL HMGN3 HMOX2 HNRNPA2B1 HNRNPAB HNRNPD HNRNPH1 HNRNPH3 HNRNPK HNRNPM HPF1 HS1BP3 HSCB HSD11B1 HSD17B10 HSD17B14 HSD17B8 HSF1 HSF2 HSF2BP HSPA14 HSPA4 HSPBAP1 HSPH1 HTRA3 HUWE1 HYAL1 IARS1 ICA1 IDH3G IFNGR2 IFRD2 IFT122 IFT20 IFT22 IFT43 IFT52 IFT74 IFT88 IGF1 IGFBP7 IGSF6 IL17RE IL33R ILKAP IMMP2L IMMT INPP4A INPP5K INTS13 INTS8 INVS IQCB1 IQGAP2 IQSEC1 IRAG1 IRAK4 IRF1 IRX3 ISOC1 ITGA3 ITGA5 ITGA7 ITGB4 ITGB5 ITPRID2 ITSN1 JADE2 JAG2 JCAD JMJD8 KALRN KANK1 KANSL1 KANSL1L KASH5 KAT2B KAT5 KATNA1 KCNMA1 KCNMB4 KCTD19 KDM2B KDM3B KDM5A KDM5B KDM5C KDM6A KDR KDSR KHDC4 KIAA0319L KIAA0513 KIAA1217 KIDINS220 KIF1B KIF27 KIF2A KIF3A KIF9 KIN KLB KLHDC4 KLHDC8B KLHDC9 KLHL17 KLHL25 KLHL33 KLKB1 KMT2C KPNA6 KRR1 KTN1 KXD1 L1CAM LAMP1 LAPTM4A LAS1L LCAT LCN2 LCORL LDAF1 LDLR LDLRAD4 LETMD1 LGALS1 LGALS12 LGALS3 LGALS8 LGI4 LIAS LIMCH1 LIN37 LIPE LMBR1 LMF1 LMNA LMO7 LONRF3 LPIN3 LPL LRCH3 LRIG1 LRP10 LRP8 LRRC36 LRRC39 LRRC58 LRRC71 LRRCC1 LRRFIP2 LRSAM1 LSM14A LSR LTAP1 LTBP1 LTBP4 LTO1 LYAR LYRM7 LZTS2 MACF1 MACO1 MACROD1 MADD MAF1 MAGI1 MAGIX MALL MAML1 MAN2C1 MAP1A MAP1LC3A MAP2K5 MAP2K7 MAP3K3 MAP3K4 MAP3K7 MAP4K2 MAP4K4 MAPK14 MAPK3 MAPK8IP3 MAPKAP1 MAPKAPK5 MAPT MARK1 MAST2 MBNL1 MBNL3 MCAM MCCC1 MCF2L MCM3AP MCM7 MCMBP MCRIP1 MCRIP2 MCRS1 MCTP1 MEAF6 MEAK7 MECOM MECR MED1 MED12 MED12L MED23 MED24 MED31 MED8 MEF2A MEIOB MEIS2 MERTK METAP1D METTL14 METTL22 METTL25B METTL3 METTL5 METTL6 MFAP5 MFF MFSD1 MFSD11 MFSD8 MGLL MGP MGST2 MGST3 MICAL2 MICALL2 MICOS13 MICU3 MIDEAS MIF4GD MIIP MINK1 MIPEP MKKS MKNK2 MLF1 MLX MLXIPL MOCS1 MOCS2 MON1A MORC4 MORF4L1 MOSPD3 MPC2 MPDU1 MPST MPZL1 MRI1 MRPL18 MRPL19 MRPL28 MRPL37 MRPL38 MRPL39 MRPL4 MRPL44 MRPL45 MRPL46 MRPS18A MRPS18B MRPS6 MRPS7 MRPS9 MRS2 MSI2 MSMO1 MSR1 MSRA MTCL2 MTDH MTF2 MTFR1 MTMR1 MTMR11 MTMR12 MTMR14 MTMR3 MTMR8 MTNAP1 MTSS1 MTSS2 MTX3 MVP MYEF2 MYG1 MYH11 MYL6 MYLIP MYLK MYO18A MYO1B MYO5A MYO6 MYO9B MYSM1 NAA16 NAA20 NAAA NAB2 NADK2 NAE1 NAGK NAP1L4 NAPB NAPG NAPRT NAV1 NAV2 NAV3 NBR1 NCAM1 NCKAP1 NCOA3 NCOA5 NCOA6 NCOR1 NCOR2 NDEL1 NDFIP1 NDOR1 NDRG2 NDRG3 NDRG4 NDUFA10 NDUFA11 NDUFA13 NDUFA8 NDUFAF1 NDUFAF5 NDUFB5 NDUFB6 NDUFB9 NDUFS7 NDUFS8 NDUFV3 NECAP2 NEDD4L NEIL2 NEK1 NEK3 NELFB NELFE NEMP1 NEO1 NEXN NF1 NFASC NFE2L1 NFIB NFIC NFIX NFKB2 NFKBIB NFX1 NFYC NHERF4 NHSL2 NIT1 NIT2 NLRC5 NLRX1 NME7 NMI NMRAL1 NMRK1 NOC2L NOP16 NOSTRIN NOXA1 NPDC1 NPNT NPRL3 NR1H3 NR2C1 NRAS NRBP1 NRIP1 NSD1 NSMCE1 NSMCE4A NSMF NSUN2 NT5C3A NT5DC2 NTAN1 NTHL1 NTNG1 NTPCR NUDT13 NUDT14 NUMA1 NUMBL NUP155 NUP188 NUP42 NUP98 OAS2 OCIAD1 OCIAD2 OCRL ODF2 ODR4 OGDH OGFOD1 OGFOD2 OGFRL1 OGG1 OGT OMA1 OPA1 ORC6 ORMDL2 OS9 OSBPL2 OSBPL6 OSBPL8 OSBPL9 OTUD3 OTULIN OXA1L OXNAD1 P4HA1 P4HA2 PAAF1 PABPC4 PACSIN2 PAM PAN2 PAN3 PANK2 PARD3 PARP2 PARP6 PARP9 PBDC1 PBLD PBRM1 PCBD2 PCBP2 PCDH9 PCGF1 PCK1 PCK2 PCM1 PCNX1 PCSK7 PCYT2 PDCL3 PDE4DIP PDE9A PDGFB PDGFD PDHB PDK2 PDLIM5 PDLIM7 PDZD11 PEAR1 PECAM1 PECR PELI3 PER1 PEX11A PEX11B PEX16 PEX19 PEX5 PEX6 PFKFB1 PGAP2 PGAP3 PGM3 PGPEP1 PHF1 PHF14 PHF20L1 PHF3 PHF7 PHKA1 PHKA2 PHLDB1 PHLPP1 PHTF1 PHYHD1 PHYKPL PICALM PIEZO1 PIGF PIGL PIGP PIH1D1 PIK3R4 PIKFYVE PIN1 PINK1 PIP5K1A PIP5K1C PIR PISD PKM PKNOX2 PKP4 PLBD1 PLCB1 PLCB4 PLCD4 PLCXD2 PLEC PLEKHA6 PLEKHJ1 PLEKHM1 PLGRKT PLIN1 PLIN3 PLPP1 PLPP3 PLRG1 PLSCR1 PMS1 PMVK PNKP PNO1 PNPO PNPT1 PODN PODNL1 POFUT2 POGZ POLB POLDIP3 POLI POLL POLR1C POLR1H POLR2C POLR2G POLR2I POLR3D POSTN PPA2 PPARG PPFIBP1 PPIA PPIC PPIG PPIH PPIP5K1 PPIP5K2 PPL PPM1B PPM1G PPM1M PPOX PPP1R1B PPP1R36 PPP1R37 PPP1R3B PPP1R9B PPP2R5C PPP2R5E PRCC PRDM5 PRDX6 PRKAG1 PRKCA PRKD2 PRMT1 PRMT2 PRMT5 PRMT7 PRPF40A PRPF40B PRR14 PRRC2B PRRC2C PRRG2 PRRX1 PRSS33 PRXL2B PRXL2C PSAP PSD PSD3 PSMA5 PSMA6 PSMB1 PSMB4 PSMB7 PSMC6 PSMD1 PSMD2 PSMG1 PSMG2 PTBP3 PTCD2 PTDSS1 PTGR1 PTH1R PTK2 PTK2B PTPA PTPN12 PTPN13 PTPN2 PTPN3 PTPN4 PTPRA PTPRD PTPRM PTPRT PTS PUF60 PUM2 PUS10 PWWP2A PWWP3A PXN PYROXD2 QDPR QKI R3HDM1 R3HDM4 RAB11FIP2 RAB1A RAB27A RAB31 RAB5A RAB6A RABEP1 RABEPK RABGGTB RACK1 RAD21 RAD51B RAD52 RALGPS2 RALY RANBP3 RAP1GDS1 RAPGEF3 RASA3 RASAL2 RASGRP4 RASSF4 RBKS RBM10 RBM17 RBM3 RBM39 RBM4 RBM42 RBM47 RBM5 RBM6 RBMS2 RBMS3 RBPMS RBX1 RCBTB2 RCOR3 RCSD1 RECQL RELCH RESF1 REXO2 REXO5 RFLNB RFX3 RGCC RGL1 RGL2 RGP1 RGS22 RGS6 RHBDD3 RHEB RIN2 RIPK1 RMDN1 RMND1 RNF10 RNF115 RNF13 RNF130 RNF14 RNF144A RNF167 RNF181 RNF213 RNF5 RNF8 RNFT1 RNLS RNPS1 RORC RP9 RPAIN RPAP2 RPL10 RPL11 RPL13 RPL17 RPL18 RPL22 RPL27A RPL29 RPL9 RPLP0 RPN2 RPP30 RPRD2 RPS11 RPS18 RPS21 RPS25 RPS3A RPS6KA5 RPS6KB2 RPS6KC1 RPS7 RPS8 RPS9 RPSA RPUSD3 RRBP1 RRM2B RRP1 RRP8 RSRC1 RSU1 RTN3 RTN4 RTRAF RTTN RUBCN RUFY2 RUNX2 RWDD3 RXRG S100A14 SAC3D1 SAFB2 SAMD4A SAMD4B SAMM50 SAMSN1 SANBR SAP30BP SAR1A SARNP SARS1 SAT2 SBF2 SCAMP1 SCLT1 SCMH1 SCN3A SCRIB SCUBE2 SCYL2 SDHAF2 SDR39U1 SEC11A SEC24C SEC31A SEC31B SEC62 SELE SELENBP1 SELENOW SELP SEMA3B SEMA4F SENP2 SENP6 SEPHS1 SEPTIN10 SERHL2 SERPINF1 SERPING1 SFRP5 SFSWAP SFXN5 SGIP1 SGK2 SH3BGRL3 SH3GL1 SH3GLB1 SH3GLB2 SHBG SHC1 SHCBP1L SHMT2 SHTN1 SIDT2 SIK3 SIL1 SIPA1L2 SIRT1 SIRT2 SKI SLBP SLC12A7 SLC13A4 SLC15A4 SLC16A14 SLC18B1 SLC22A16 SLC22A17 SLC25A16 SLC25A25 SLC25A26 SLC25A3 SLC25A36 SLC29A1 SLC35A2 SLC35A5 SLC35D4 SLC37A4 SLC39A13 SLC43A1 SLC43A2 SLC46A1 SLC50A1 SLC68A1 SLC6A6 SLC7A10 SLC9A8 SLC9B2 SLC9D1 SLCO2B1 SLF2 SLMAP SLTM SMARCA1 SMARCC1 SMARCC2 SMARCE1 SMG1 SMOC2 SMOX SMTN SMTNL2 SNAP25 SNAPC3 SNAPC5 SNAPIN SNCAIP SNED1 SNF8 SNRK SNRNP25 SNRNP48 SNRPB2 SNRPE SNX14 SNX15 SNX16 SNX17 SNX19 SNX21 SNX30 SNX8 SNX9 SORBS1 SORBS2 SORBS3 SOX5 SOX6 SP110 SP3 SP4 SPAG16 SPATA24 SPATA7 SPATS2L SPEG SPG11 SPG21 SPG7 SPON2 SPOP SPRING1 SPRY1 SPTAN1 SREK1 SRP54 SRPK1 SRRM1 SRRM2 SRSF10 SRSF4 SS18 SSBP3 SSR1 ST6GAL1 ST6GALNAC2 ST7L STAG2 STAM STARD5 STAT1 STAT2 STAT6 STAU1 STAU2 STK36 STK40 STRADA STRADB STRAP STRN3 STX2 SUDS3 SUGP2 SUMF1 SUPT5H SVIL SWI5 SYN2 SYNE1 SYNE2 SYNE3 SYNJ1 SYNRG SYTL2 SYTL4 SZRD1 TAC1 TAF2 TAGLN2 TARBP1 TARBP2 TARDBP TARS1 TARS3 TASP1 TBC1D15 TBC1D16 TBC1D2 TBC1D20 TBC1D23 TBC1D31 TBC1D7 TBCA TBCB TBCD TBCE TBL1XR1 TBX3 TCAF1 TCF7L2 TCFL5 TCOF1 TDRD7 TDRD9 TECR TEDC1 TEK TENM4 TESC TEX14 TEX264 TFB2M TFCP2 THNSL2 THOC7 THRA THRAP3 THRB THYN1 TIA1 TIAL1 TIMM17B TIMM50 TIPRL TIRAP TLE1 TLN1 TLN2 TM7SF2 TMA16 TMC6 TMEM126A TMEM130 TMEM131 TMEM147 TMEM175 TMEM183A TMEM205 TMEM219 TMEM220 TMEM225B TMEM230 TMEM242 TMEM245 TMEM254 TMEM255A TMEM266 TMEM35B TMEM44 TMEM59L TMEM62 TMEM63B TMEM68 TMEM87A TMEM8B TMTC1 TMX3 TMX4 TNC TNIP1 TNK2 TNRC18 TNRC6C TNS1 TNS2 TOGARAM1 TOM1L2 TOMM34 TOMM40L TOR1AIP1 TP53BP1 TPCN1 TPD52L2 TPM2 TPRA1 TPRG1L TPT1 TRA2B TRABD TRAF3IP3 TRAFD1 TRAK1 TRAPPC11 TRAPPC13 TRAPPC3 TRAPPC6A TRAPPC6B TRDN TRERF1 TRIM21 TRIM26 TRIM27 TRIM28 TRIM33 TRIM44 TRIM65 TRIP10 TRIP11 TRIP12 TRMT1 TRNAU1AP TSC2 TSC22D2 TSC22D4 TSEN15 TSFM TSKS TSLIG1 TSLIG2 TSPAN17 TSPAN31 TSPAN6 TSPO TSPOAP1 TSR3 TSSK4 TTC1 TTC13 TTC14 TTC17 TTC3 TTC36 TTC39B TTC7B TTI2 TTLL1 TTLL5 TTPA TTYH3 TUBGCP3 TUT7 TVP23B TXNDC11 TXNL4A TXNRD2 TYSND1 U2AF1L4 U2AF2 U2SURP UACA UAP1 UBA7 UBAC2 UBAP1 UBAP2 UBE2F UBE2G2 UBE2K UBE2L6 UBE2R2 UBE2V1 UBE3D UBL7 UBQLN1 UBQLN4 UBR2 UBXN1 UBXN11 UBXN8 UCP2 UEVLD UFD1 UFM1 UIMC1 ULK1 ULK2 UNC119B UNC13D UNC5B UNK UQCC2 URB2 UROD UROS USF2 USO1 USP11 USP16 USP19 USP24 USP28 USP33 USP34 USP4 USP40 USP47 UTP25 UVRAG VANGL1 VAPA VAV2 VCAM1 VEGFA VEGFB VGLL3 VIM VIRMA VPS13B VPS13D VPS16 VPS25 VPS28 VPS41 VPS51 VPS54 VSIR VWF WAPL WASF3 WASHC5 WBP1 WBP2 WBP4 WDFY3 WDR11 WDR18 WDR20 WDR35 WDR47 WDR86 WDSUB1 WIZ WNK1 WNK4 XPNPEP2 XPO5 XRCC1 XRN2 XYLT2 YIF1A YIPF3 YIPF6 YTHDF1 YTHDF3 ZC3H18 ZC3H4 ZC3H7A ZC3H8 ZCCHC17 ZCCHC24 ZCCHC4 ZDHHC1 ZDHHC16 ZDHHC6 ZDHHC9 ZFAND2B ZFAND3 ZFAND4 ZFYVE1 ZFYVE21 ZFYVE27 ZFYVE9 ZKSCAN1 ZMIZ2 ZMPSTE24 ZMYM6 ZMYND11 ZNF180 ZNF207 ZNF236 ZNF263 ZNF276 ZNF280D ZNF326 ZNF33B ZNF385D ZNF414 ZNF451 ZNF462 ZNF511 ZNF532 ZNF596 ZNF622 ZNF654 ZNF688 ZNF704 ZNF740 ZNF746 ZNF79 ZNF821 ZYX ZZZ3

Column: 41598_2024_52855_MOESM3_ESM.xlsx-rMATS-Unnamed_3
Genes (41): AASS ADD1 AKR1A1 ALAS1 APBA3 ATPAF2 ATXN7L1 BTNL9 CTNNBL1 CYSTM1 DAZAP1 DRAP1 FHL1 GNG2 HM13 HNRNPA2B1 HNRNPK LIPE MAF1 MCAM MCRIP2 MRPL4 MYL6 NDUFB9 NTHL1 OS9 PACSIN2 PINK1 PLIN1 PPIH PPP1R1B PRDX6 RPL10 RPL22 RPN2 RWDD3 SMG1 SMTN TXNL4A USF2 ZFAND3

Column: 41598_2024_52855_MOESM3_ESM.xlsx-GO_KEEG-Unnamed_16
Genes (15): AASS AKR1A1 ALAS1 FHL1 GNG2 HNRNPK LIPE MYL6 NDUFB9 NTHL1 PINK1 PLIN1 PPP1R1B PRDX6 RPN2

Column: 41598_2024_52855_MOESM4_ESM.xlsx-Whippet-Unnamed_2; 41598_2024_52855_MOESM4_ESM.xlsx-Whippet-Unnamed_16
Genes (153): ABR ACBD4 ADARB1 ADD1 AGAP1 AKAP4 ANK2 ANKRD46 APBB3 ARHGAP17 ARHGEF11 ARHGEF6 ARSG ATP13A3 ATP23 BAG6 BANP BDH2 BPGM BRD8 BRPF1 BTNL9 CADM1 CALU CAMK2D CAMK2G CARS1 CDKAL1 CEP43 CEPT1 CFAP70 CLINT1 CLK1 COL12A1 CSTB DLGAP4 DMTF1 DNM1 DOCK11 DUSP11 DYRK1B EBF3 EHBP1L1 ENPP2 EPB41 FBXO32 FGFR1OP2 FLNB GIT2 GPATCH8 GPCPD1 GSTM5 HERC4 HGFAC HIF3A HNRNPA2B1 HNRNPH3 HP1BP3 HSD11B1 INVS ITGA7 ITGAL ITGB3BP JCAD KCP KIDINS220 L3MBTL3 LIMK2 LMBR1 LRCH3 LSM14A LTBP1 MAP3K4 MAP3K7 MAP4K4 MAPK8IP3 MAT2B MBNL3 MCAM MED23 MLX NAA35 NAP1L4 NDEL1 NEDD4L NEO1 NFASC NMRAL1 NT5C NT5C3A NTPCR NUMB P4HA1 P4HA2 PARD3 PFKM PGAP3 PIH1D2 POLR1D PPFIBP1 PPIP5K1 PPIP5K2 PPP2R5C PRPF40B PRRC2C PTPN13 PTPRS RABEP1 RALGAPB RBM42 RP9 RPS6KA2 SEC31A SIRT2 SLC22A16 SLC22A17 SLC22A6 SLC35D4 SLC37A4 SLC68A1 SLMAP SMOX SNRPN SNX21 SPTAN1 ST7 STRN3 TBC1D14 TCF4 TCF7L2 TCOF1 TEF TM6SF1 TMOD1 TNK2 TRAFD1 TRIP12 TRNAU1AP TSC2 TTC13 TUFT1 TULP2 TXNL4A U2SURP UBA1 WBP1 WDR27 WNK1 WNK4 XPNPEP1 XYLT2 ZC3H18 ZMYND11

Column: 41598_2024_52855_MOESM5_ESM.xlsx-Final_DAS-Unnamed_3
Genes (100): ACBD4 ADD1 AGAP1 ANKRD46 APBA3 APBB3 ARHGAP17 ARHGEF11 ARHGEF6 ATPAF2 ATXN7L1 BAG6 BPGM BRD8 BTNL9 CADM1 CALU CAMK2D CAMK2G CEPT1 CLK1 CTNNBL1 CYSTM1 DAZAP1 DMTF1 DNM1 DOCK11 DRAP1 DUSP11 EBF3 FBXO32 FLNB GPATCH8 GPCPD1 HERC4 HNRNPA2B1 HNRNPH3 HSD11B1 ITGA7 JCAD KIDINS220 LSM14A LTBP1 MAP3K4 MAP3K7 MAP4K4 MAPK8IP3 MBNL3 MCAM MCRIP2 MED23 MLX NAP1L4 NDUFB9 NEDD4L NFASC NMRAL1 NT5C3A NTHL1 NTPCR P4HA1 P4HA2 PACSIN2 PARD3 PGAP3 PPIP5K1 PPIP5K2 PPP2R5C PRPF40B PRRC2C RABEP1 RBM42 RP9 RPN2 RWDD3 SEC31A SIRT2 SLC35D4 SLC37A4 SMOX SMTN SNX21 SPTAN1 STRN3 TCF7L2 TCOF1 TNK2 TRAFD1 TRNAU1AP TSC2 TXNL4A U2SURP USF2 WBP1 WNK1 WNK4 XYLT2 ZC3H18 ZFAND3 ZMYND11
